Paper: PMC11319302
Gene lists read by software from the paper's tables and supplementary files (Rummagene). Names were converted to human gene symbols, whatever the organism studied; row order is not kept.

Column: fonc-14-1423606.nxml-Table_2-Condition
Genes (17): ADAMTS14 PAPPA2 GAL ELFN2 LIPF LHB GAST KRT40 CD79B GPC4 TMEM132B GIPR CRYM FSHB GPC5 PBK KLK12

Column: fonc-14-1423606.nxml-Table_3-Condition
Genes (16): KCNQ5 EBF3 STAR GRIK3 LMO3 PLP1 KCNV1 CALCB SLC26A4 SLC24A2 MPPED1 TRPC7 TMEM45B NTNG1 SLC10A4 CALCA
